Paper: PMC12371211
Source: Rummagene, which extracts columns of genes from supplementary tables. Genes are given as human symbols even where the study used another organism, and not in the table's order.

Column: CTM2-15-e70452-s003.xlsx-Major_cell-type-gene
Genes (57): S100A8, PHGR1, NCOR2, L1CAM, ADAMDEC1, CXCL8, CLU, COL1A1, A2M, G0S2, CXCL14, ALDH1A1, NRXN1, TFF3, VWA5A, IL7R, MMP2, S100A9, KRT8, CCL5, NAMPT, SLC18A2, IL1RN, JCHAIN, CTSG, CRYAB, GZMA, CD96, SCN7A, FCGBP, LGALS4, CD3E, SPARCL1, CSF3R, HCAR3, COL1A2, PMP22, CDH19, PLP1, AGR2, IL1B, MS4A2, TPSB2, KIT, ITLN1, CPA3, TPSAB1, COL3A1, IGFBP7, IL32, GATA2, PIGR, PLEK, CD2, MUC2, SPARC, FABP1

Column: CTM2-15-e70452-s003.xlsx-Epithelial_cells-gene
Genes (93): LYPD8, ADCY5, CEACAM7, FCGBP, CD24, CENPF, CLCA4, HPGDS, CA4, TRPM5, CCSER1, NACA, CEACAM1, FYB1, CACNA1A, TUBA1B, FABP1, H2AZ1, CEACAM6, COL27A1, MGST1, RBFOX1, PCED1B, SLC26A3, CHGA, SH2D6, CPE, ITPRID1, PI3, LGALS4, GCG, TFF3, DUOXA2, INSL5, AP2B1, POLA1, OTOP2, AGR2, CLCA1, BEST4, HMGN2, STK32A, KLF12, DHRS9, COXFA4L3, GUCA2A, TM4SF1, MUC2, FGD4, HCK, MKI67, ADH1C, ST6GALNAC1, SCG2, CA2, KRT19, MGST3, PCSK1N, TOP2A, IL32, STMN1, CA1, ITLN1, SPINK4, IRAG2, JCHAIN, SELENBP1, MECOM, PTPRK, SPIB, DUOX2, PHGR1, PYY, UCN3, RNF125, FNDC3B, SLC26A2, ARIH1, CA7, INSM1, PSTPIP2, TUBB, TXN, AFF1, MYO1E, EXT1, NBPF19, MEIS1, HMGB2, SMC4, ZG16, HSPE1, REG4

Column: CTM2-15-e70452-s003.xlsx-Stromal_cells-gene
Genes (110): NME2, EDNRA, PLVAP, CHI3L1, SCARA5, SRGN, MFAP4, MADCAM1, PLAT, SORBS2, MT2A, APOE, HHIP, PTGDS, KDR, NPNT, CD34, GREM1, SLC6A6, NET1, RGCC, FBLN1, MAP3K7CL, ADAM28, MYOCD, ACKR1, HSPG2, BGN, PODXL, PECAM1, TM4SF1, PDGFRA, SYNPO2, BMP4, NOTCH3, MMP1, TUBA1B, SOSTDC1, TAGLN, IL33, MYL9, CENPF, CXCL1, MYLK, F3, CFD, STMN1, SOX6, PI15, CXCL8, OGN, C3, MKI67, TFPI2, PCSK6, VWF, ADAMDEC1, CXCL12, CCL8, PLN, TUBB, COL4A5, RGS5, COL15A1, HMGB2, RERGL, C7, CCL2, NHERF2, STMN2, STEAP4, MYH11, VSTM2A, FLT1, CLU, LPP, SELE, MMP3, FABP5, POSTN, CXCL5, TPX2, TSPAN7, RAMP2, EFNB2, IGFBP5, TOP2A, ALKAL2, GJA5, EEF1G, ANGPT2, HLA-DRA, COXFA4L2, SMC4, CCDC80, SFRP2, MMRN1, NR2F2, SELP, ADIRF, ACTA2, CD74, CCL11, ABCA8, DPT, SEMA3G, ACTG2, TYMS, LPL, TCF21

Column: CTM2-15-e70452-s003.xlsx-T_cells-gene
Genes (107): TNFRSF1B, PRF1, HOPX, ARHGAP15, RESF1, ITGA1, S100A6, GADD45B, GZMB, LRRN3, TMSB10, AREG, CD83, IL1R1, LEF1, SPOCK2, RTKN2, POLA1, ZBTB20, SELL, PLCG2, CD74, IL2RA, AFF3, SKAP1, GPR183, ZBTB10, IL6R, PDCD1, GZMA, PCED1B, EOMES, GNLY, CCL4, GADD45G, CCL20, IL26, TNFRSF4, DUSP4, TCF7, CD40LG, NKG7, PITPNC1, CORO1B, KIT, ALDOC, CRTAM, CRIP1, S100A4, CD8A, AOAH, RABGAP1L, GZMH, CDC42, CCL5, CXCR6, FGFBP2, IL7R, FCER1G, CST7, DLL1, IFNG, MAF, CXCR4, LIF, SLC2A3, EGR1, RORA, TOX2, KLRB1, PIM2, KLRC2, HLA-DRB1, FCGR3A, CD8B, PRDM1, CTLA4, KRT86, CD247, CCL4L2, KIR2DL4, KLF12, TYROBP, NCOA7, FURIN, FAU, SPRY1, CCR6, MIF, IL6ST, CD160, RNF19A, ATXN1, CCL3L1, TBC1D4, GZMK, CCR7, KLF2, SIK3, FOXP3, AFF1, LTB, EEF1G, PCDH9, ICA1, CD55, AP2B1

Column: CTM2-15-e70452-s003.xlsx-B_cells-gene
Genes (36): HMGB1, ANKRD28, DUSP5, POLA1, H4C3, HLA-DRB1, CADM1, HLA-DPA1, MS4A1, MKI67, HLA-DQA1, TOP2A, HMGB2, EGR1, JUN, CHST2, CPEB4, IGLL5, HLA-DPB1, XBP1, AFF1, HLA-DQB1, ENAM, TUBB, HMGN2, LOC102723407, CXCR4, CD69, TUBA1B, HLA-DRA, JCHAIN, CD83, SSR4, STMN1, HSPA1B, GAPDH

Column: CTM2-15-e70452-s003.xlsx-Myeloid_cells-gene
Genes (56): MKI67, CCRL2, EREG, TUBA1B, PI3, CXCR4, LYZ, HLA-DQB1, C1QA, FCN1, CST3, HLA-DPB1, IFITM2, CCL4L2, HLA-DPA1, PTMA, GPNMB, HCAR3, CD74, ACP5, PDE4B, PLAU, IFIT2, HLA-DRA, CXCR2, FFAR2, MMP12, TUBB, CCL3, TOP2A, HLA-DQA1, STMN1, GBP5, VCAN, SQSTM1, CTSB, CXCR1, INHBA, C1QC, HMGN2, PROK2, IFI6, CD300E, LIPA, APOC1, C1QB, GPR183, CCL4, SELENOP, PPA1, HLA-DRB1, FCGR3B, TIMP1, S100A8, IFIT3, SERPINB9
